Paper: PMC10035768
Source: Rummagene, which extracts columns of genes from supplementary tables. Genes are given as human symbols even where the study used another organism, and not in the table's order.

Column: enu-eN-NWR-0503-22-s01.doc-0-Unnamed_1
Genes (225): ACO2, ACTB, ACTN1, ACTR1A, ADD1, AK1, ALDOA, ALDOC, ALYREF, AP2B1, ATP5F1A, ATP5F1B, ATP5F1C, ATP6V1G2, BASP1, BGN, CALM3, CAMK2A, CAMK2B, CAMK2G, CANX, CAV1, CAVIN1, CAVIN2, CBR1, CCT2, CCT5, CFL1, CIRBP, CKB, CKMT1A, CLTC, CLU, CNP, COL18A1, COL1A1, COL1A2, COL3A1, COL4A2, COL6A1, COL6A2, COL6A3, CRIP2, CRMP1, CRYAB, CSRP1, CTNNB1, CYCS, DBN1, DCLK1, DCX, DDX17, DHX9, DNM1, DPYSL2, DPYSL3, DPYSL5, DSTN, DYNC1H1, EEF1A2, EPB41L3, FCGR1A, FGA, FGB, FGG, FN1, FSCN1, FUS, GAP43, GAPDH, GDI1, GFAP, GNAO1, GOT2, GPI, GPM6A, H1-0, H1-10, H1-2, H1-5, H2AC14, H2BC13, H2BC21, H3C15, H4C1, HADHA, HADHB, HBA1, HBB, HBD, HK1, HNRNPA1, HNRNPA2B1, HNRNPA3, HNRNPC, HNRNPD, HNRNPH2, HNRNPH3, HNRNPK, HNRNPM, HNRNPR, HNRNPU, HNRNPUL2, HP1BP3, HSP90AA1, HSP90AB1, HSPA12A, HSPA1B, HSPA2, HSPA8, HSPB1, HSPD1, HSPG2, IDH2, IGLL5, INA, KCNAB2, KHDRBS1, KHDRBS3, KPNB1, LAMA2, LAMA5, LAMB2, LAMC1, LANCL1, LMNA, LMNB1, LMNB2, MACROH2A1, MAP1A, MAP1B, MAP2, MAP4, MAP4K4, MAPK1, MAPT, MARCKS, MATR3, MBP, MDH2, MECP2, MMRN2, MOG, MYH10, MYH11, MYH9, MYL12A, MYL6, MYL9, NCAM1, NEFH, NEFL, NEFM, NID1, NID2, NONO, NSF, NUCLEOLIN, NUMA1, PARP1, PCBP2, PCMT1, PDXK, PEBP1, PFKP, PFN2, PGAM1, PKM, PLEC, PLP1, PMP2, PPIA, PPP2R1A, PRDX1, PRDX2, PRKAR2B, PRPF8, PSMC4, PSPC1, PTGDS, PURA, QDPR, RPL6, RPLP2, SDCBP, SERPINH1, SFPQ, SH3GL2, SKP1, SLC2A1, SPTAN1, SPTBN1, SQSTM1, STXBP1, SYN1, SYN2, TARDBP, TGM2, TINAGL1, TKT, TLN1, TMOD2, TMPO, TNR, TPPP, TRIM28, TUBA4A, TUBB, TUBB3, TUBB4A, TUFM, UBA1, UBA52, UCHL1, VCAN, VCL, VDAC2, VIM, XRCC5, YWHAB, YWHAE, YWHAG, YWHAH, YWHAQ, YWHAZ
